Paper: PMC5804029
Gene lists read by software from the paper's tables and supplementary files (Rummagene). Names were converted to human gene symbols, whatever the organism studied; row order is not kept.

Column: 41398_2017_30_MOESM4_ESM.xlsx-Sheet1-Gene_ID
Caption: Differentially expressed genes
Genes (1072): A4GALT, AATF, ABCB1, ABCD4, ACAP3, ACER2, ACKR1, ACSL4, ACSL5, ACTA2, ACTRT3, ACVRL1, ADAM23, ADAM33, ADAMTS18, ADAMTS9, ADAMTSL1, ADAMTSL4, ADGRB3, ADGRL4, ADIRF, ADRA1B, ADRA2A, ADTRP, AEBP1, AGER, AGTRAP, AIF1, AKAP8L, ALCAM, ALDH1L1, ALPL, AMH, AMPH, ANKRD10, ANKRD50, ANP32B, ANXA1, ANXA2, ANXA2R, AOC3, AP1S2, AP3M2, APBB1IP, APOL1, APOL6, APOLD1, ARAP3, ARHGAP20, ARHGAP29, ARHGAP36, ARHGDIG, ARK2C, ARL15, ARL4C, ARL6IP4, ARMH1, ARRDC2, ARRDC3, ASAP3, ASGR1, ASIC4, ASPDH, ASPHD1, ATAD3B, ATAD3C, ATF3, ATOH8, ATOSB, ATP10A, ATP5F1D, ATP6V1A, ATP8A2, AVP, AZGP1, B3GALT2, B4GALT1, BACE2, BARHL2, BATF2, BCAM, BCAT2, BCL3, BCL6, BCL6B, BCL7C, BEST4, BGN, BHLHE40, BMP1, BST2, BTBD10, BTNL9, C11orf96, C14orf180, C16orf89, C17orf67, C1QL1, C1QL2, C1QL3, C1QTNF1, C1QTNF5, C1QTNF6, C1R, C1S, C1orf226, C21orf58, C2CD2, C2CD4B, CABP1, CACFD1, CACNA1E, CACNA2D1, CACNA2D3, CACNG1, CALB1, CALB2, CAMK4, CARTPT, CASP7, CAVIN1, CAVIN2, CBLN2, CBR3, CCDC107, CCDC33, CCDC40, CCDC57, CCDC60, CCDC69, CCL2, CCL26, CCN1, CCN5, CCND3, CCNL1, CCNO, CCNP, CD151, CD160, CD164L2, CD200, CD24, CD248, CD34, CD44, CD53, CDA, CDC42EP5, CDH10, CDH12, CDH13, CDH5, CDK2AP2, CDK5RAP3, CDK8, CDKN1A, CDKN2C, CEACAM19, CEBPB, CEBPD, CEL, CERS5, CERS6, CFAP107, CFAP144, CFAP299, CFAP43, CFAP52, CFAP53, CFAP77, CFB, CFH, CFP, CGAS, CHCHD10, CHGB, CHI3L2, CHKA, CHORDC1, CHRM3, CHRNA10, CHRNA7, CHST3, CHSY1, CIART, CIBAR2, CIMIP1, CITED2, CLCF1, CLDN5, CLDN9, CLEC1A, CLEC2B, CLEC3B, CLIC1, CLIC2, CLIC3, CLIC6, CLK1, CLSTN3, CMTM3, CNGB1, CNN2, CNR1, CNTN1, COL16A1, COL18A1, COL4A1, COL4A2, COL6A1, COL6A2, COL7A1, COPS4, CORT, COXFA4L2, CPLX3, CPNE4, CRABP2, CREG2, CRHBP, CRIP1, CRISPLD2, CRTC2, CRYAB, CRYGS, CSF1, CSRNP1, CSRNP3, CUL9, CUX2, CXCL1, CXXC5, CYP1B1, CYP2D7, DAZAP1, DCK, DCSTAMP, DCX, DCXR, DDIT4, DEDD2, DHRS2, DHRS9, DIRAS2, DLL4, DMPK, DNAH6, DNAH9, DNAI1, DNAI2, DNAJB1, DNAJC6, DOCK6, DOK7, DPH7, DPP10, DPP7, DRAXIN, DRC3, DRD4, DRD5, DTX2, DTX3L, EBF4, ECE1, ECEL1, ECHDC2, ECI1, EDN1, EEF1D, EEIG2, EFCAB12, EFNB3, EGFL7, EHD2, EHF, EIF4EBP1, ELAVL2, ELAVL4, ELMO3, ELMOD1, ELOVL7, EMILIN2, EMP1, EMP3, ENG, ENKD1, ENPP5, EOGT, EPAS1, EPHA2, EPS8L2, ERC2, ERG, ERICH3, ESAM, ETV6, ETV7, EVA1B, EVA1C, EXPH5, F11R, F3, FABP7, FAM13B, FAM163A, FAM163B, FAM174C, FAM193B, FAM43A, FAM89A, FASTK, FBLN5, FBXO32, FBXW4, FCGBP, FFAR4, FGF12, FGF17, FGR, FKBP10, FKBP5, FLACC1, FLNA, FLNB, FNDC4, FOXC1, FOXF1, FOXH1, FOXP1, FRMPD4, FSTL3, FSTL5, FTCD, FXYD5, FXYD7, FZD4, G0S2, G3BP2, GABARAPL1, GABRA5, GABRB3, GABRG2, GADD45A, GADD45G, GADD45GIP1, GALNT14, GALNTL6, GBP1, GBP2, GCNA, GCSH, GDPD3, GGT5, GIMAP5, GIT1, GJA4, GLCE, GLI4, GLIPR2, GLIS2, GLIS3, GLRA2, GLS, GNB3, GNB4, GNG11, GNG2, GNRH1, GOT1, GPR12, GPR137C, GPR176, GPR179, GPR35, GPR4, GPR61, GPR83, GPRC5C, GPX3, GRB14, GRIA2, GRIK3, GRIN3A, GRIP1, GSDMB, GSTP1, H1-2, H2AX, HAP1, HAUS7, HBA1, HBA2, HBB, HBEGF, HBG1, HBM, HELZ2, HEY2, HFE, HHEX, HIF3A, HLA-A, HLA-B, HLA-C, HLA-E, HLA-F, HLX, HMGB2, HMGCLL1, HMOX1, HMX1, HNRNPU, HOATZ, HOMER1, HOPX, HPCAL4, HRCT1, HS3ST4, HS6ST2, HSD3B7, HSF4, HSPA1A, HSPA1B, HSPA6, HSPB1, HSPB9, HTR2A, HTR2C, HTR7, HYAL2, ICAM1, ICAM2, ICAM5, ID1, ID3, IER5, IER5L, IFI27, IFI35, IFI44, IFI44L, IFI6, IFIT3, IFITM1, IFITM2, IFITM3, IGFBP3, IGFBP4, IGFBP7, IL1R1, IL32, IL4R, INAFM1, IQCN, IRF1, IRF7, IRF9, ISG15, ISG20, ISLR2, ITFG1, ITGA5, ITGAX, ITGB4, ITPR3, ITPRIP, JAG1, JAZF1, JDP2, JMJD6, JPH2, JUND, KANK2, KANK3, KCNA1, KCNC2, KCNE4, KCNG1, KCNJ3, KCNJ6, KCNK3, KCNV1, KHDRBS2, KIF19, KISS1, KLF15, KLF6, KLHL25, KLRK1, KRAS, KRT222, L1CAM, LAMA5, LAMB2, LATS2, LCA5L, LCN1, LCNL1, LDLR, LENG8, LFNG, LGALS3, LGI4, LHPP, LHX8, LIME1, LIMK2, LIMS2, LINGO2, LMF1, LMNA, LMO2, LMOD1, LMTK2, LNX1, LRP10, LRRC32, LRRC55, LRRC71, LRRC75B, LRRFIP2, LRRN3, LTA, LTBR, LTK, LY6G5B, LYG1, MAB21L1, MAF, MAFF, MAFK, MAGEE1, MAGEL2, MAP2K2, MAP2K3, MAP3K11, MAP3K6, MAPK11, MAPK15, MAPK8, MAPKAPK2, MBD3, MBLAC2, MC1R, MCL1, MCRIP2, MCTP1, MDK, MET, METRN, MFSD2A, MGP, MIA, MICA, MICALL2, MICU3, MIDN, MKNK2, MLKL, MLLT11, MLXIPL, MMP14, MMP17, MMRN2, MN1, MOAP1, MOV10, MPZL2, MRAP2, MROH6, MRPL23, MRPL41, MSN, MSRB2, MSX1, MT1E, MT1F, MT1G, MT1M, MT2A, MTA2, MTHFD2, MUC1, MUC20, MUC6, MX1, MXD1, MYBPH, MYCBP2, MYCT1, MYH14, MYL12A, MYL9, NAA16, NAALAD2, NAGPA, NALCN, NANOS3, NAP1L3, NDNF, NDOR1, NDUFA3, NDUFAF4, NDUFAF8, NECTIN2, NEDD9, NEGR1, NELL1, NELL2, NENF, NES, NETO2, NEUROD1, NEUROD6, NFATC3, NFATC4, NFIL3, NFKB2, NFKBIA, NGEF, NGFR, NHERF1, NHERF2, NHLH1, NIBAN2, NLRC5, NME4, NMNAT2, NNAT, NNMT, NOD1, NOP2, NOS1, NOSTRIN, NOTCH4, NOVA1, NPDC1, NPFF, NPPB, NPY, NQO1, NR2F1, NR2F2, NR4A1, NR4A2, NRIP3, NRXN1, NTRK1, NTSR1, NTSR2, NUAK2, NUDT10, NUDT11, NUDT4B, NUPR1, NWD2, NXN, NXPH1, NXPH2, NXPH3, NXPH4, OAF, OAS2, OAS3, OASL, ODAD3, OLFML2B, OLR1, OPRK1, OR2L13, OSGIN1, OSMR, OVGP1, OXCT1, OXT, P3H3, P4HA1, PAQR5, PARP10, PARP12, PARP14, PAXX, PCDH11X, PCDH11Y, PCDH17, PCDH20, PCDH8, PCOLCE2, PDE1A, PDGFRB, PDLIM1, PDLIM2, PDLIM4, PDYN, PEAR1, PECAM1, PEG3, PER1, PERP, PGF, PGGHG, PGM2L1, PHACTR2, PI15, PID1, PIDD1, PIK3CB, PILRB, PIM1, PKDCC, PLA1A, PLA2G5, PLAAT4, PLAC9, PLCB3, PLCD4, PLCXD3, PLD4, PLEKHA4, PLEKHF1, PLEKHG1, PLEKHG2, PLEKHO1, PLIN2, PLIN3, PLK5, PLOD1, PLP2, PLSCR1, PLXNC1, PNMA1, PNMA8A, PNOC, PNP, PODXL, POLD4, POU3F1, PPP1R14B, PPP1R14C, PPP1R15A, PPP1R17, PPP1R18, PPP1R3B, PPP3CB, PRKCE, PRKCH, PRPH2, PRR14, PRR5, PRX, PSMB9, PTBP1, PTER, PTGFR, PTH, PTH1R, PTP4A3, PTPRCAP, PTPRO, PTPRR, PTPRT, PXDC1, PXN, PYGL, RAB13, RAB20, RAB34, RAB3A, RAB3C, RAMP1, RAP1GAP2, RARRES2, RASD1, RASGRP1, RASIP1, RASL11B, RBCK1, RBFOX1, RBM33, RBM6, RBPMS, RCN2, RCVRN, RELA, RELB, RELL1, RELN, REPS2, RFNG, RGS1, RGS11, RHBDD3, RHBDF1, RHOC, RHPN1, RIN1, RIN3, RNF144B, RNF208, ROBO2, ROBO3, ROBO4, ROM1, RPL18, RPL29, RPL35, RPL37, RPRM, RPS10-NUDT3, RPS15, RPS19, RPSA2, RRAGB, RRAS, RSPO2, S100A16, S100A6, SACS, SAP25, SAT1, SATB2, SBSN, SCARA5, SCG2, SCN7A, SDAD1, SDK2, SDSL, SELENOM, SELENOO, SELPLG, SEMA3C, SEMA3D, SEMA3E, SEMA3F, SERPINA3, SERPINE1, SERPING1, SERPINH1, SERTAD1, SERTM1, SESN2, SFN, SFRP2, SGIP1, SH3GL2, SH3TC1, SHC1, SHC2, SHISA9, SIAH3, SIGIRR, SIK1, SIRAL2, SIRT7, SIX4, SIX5, SKAP1, SKAP2, SLC10A4, SLC11A1, SLC12A7, SLC17A6, SLC17A8, SLC18A3, SLC1A6, SLC25A1, SLC25A28, SLC25A29, SLC25A37, SLC25A40, SLC25A41, SLC27A1, SLC27A3, SLC2A1, SLC2A13, SLC2A4RG, SLC32A1, SLC38A3, SLC39A12, SLC3A2, SLC4A10, SLC52A3, SLC5A7, SLC6A15, SLC6A17, SLC7A2, SLC7A5, SLC8B1, SLF1, SLIT2, SLITRK1, SLITRK5, SLN, SMAD6, SMARCD2, SMIM3, SMIM43, SMO, SMTN, SNCA, SOHLH1, SORBS3, SORCS3, SOSTDC1, SOWAHB, SOX18, SPACDR, SPATA18, SPHKAP, SPMIP6, SPOCD1, SPR, SPSB1, SQOR, SRARP, SRGN, SRRM3, SST, SSTR3, ST8SIA4, STARD8, STAT1, STAT2, STAT5A, STK40, STOML3, STT3B, STYK1, SUCLA2, SULF1, SUPV3L1, SUSD2, SVOP, SYNDIG1L, SYNJ1, SYNM, SYNPR, SYT17, SYT6, SYTL5, TAC1, TAFA2, TAGLN, TAP1, TAPBP, TBR1, TBX2, TBX3, TCAP, TCEAL6, TCN2, TEAD2, TEAD3, TECPR1, TENM1, TENM2, TENT5A, TES, TEX29, TGIF1, TGM2, THBD, THBS1, THBS4, THEMIS, THSD4, TIE1, TINAGL1, TIPE3, TLL1, TLR9, TM4SF1, TM4SF18, TM9SF2, TMBIM1, TMC4, TMEFF2, TMEM132D, TMEM150C, TMEM178A, TMEM190, TMEM196, TMEM215, TMEM219, TMEM35A, TMEM38A, TMEM79, TMEM86B, TNFAIP2, TNFRSF11B, TNFRSF12A, TNFRSF14, TNFRSF1A, TNFRSF1B, TNFSF13B, TNIP2, TNNT1, TP53AIP1, TP53I13, TPM2, TPM4, TRAF2, TRAF4, TRIM16, TRIM22, TRIM26, TRIM47, TRIP10, TRIP6, TRPV2, TSC22D4, TSLIG3B, TSSC4, TTC21A, TUBA1C, TUBB6, TUSC3, TXNIP, UAP1L1, UBALD2, UBASH3B, UBN2, UBTD1, UBXN11, UCP3, UNC5D, UPK3BL1, UPP1, VAMP5, VEGFB, VPS35, VPS37B, VSIR, VSTM2A, VWA3A, VWCE, VWF, WASF2, WDR47, WFDC1, WWTR1, XAF1, XBP1, XKR4, YJU2B, ZBTB42, ZC2HC1A, ZC3HAV1, ZCCHC12, ZDHHC11, ZDHHC18, ZFAND2A, ZFP36, ZGLP1, ZIC1, ZMYND10, ZNF33B, ZNF358, ZNF444, ZNF516, ZNF580, ZNF581, ZNF692, ZNF768, ZNF787, ZNF804A, ZNF83, ZRSR2, ZYX

Column: 41398_2017_Article_30.nxml--Gene_ID
Caption: MIR1307 also maps to a highly significant SCZ GWAS locus (rs11191**4**)  Gene expressions of SCZ GWAS region chr10:104487871–105245420C10orf32-AS3MTC10orf26CALHM1CALHM2CALHM3CNNM2CYP17A1INAMIR1307NT5C2PCGF6PDCD11SFXN2TAF5USMG5ACTR1AARL3AS3MTC10orf32TMEM180TRIM8
Genes (19): ACTR1A, ARL3, AS3MT, ATP5MK, BORCS7, CALHM1, CALHM2, CALHM3, CNNM2, CYP17A1, INA, NT5C2, PCGF6, PDCD11, SFXN2, SLC68A1, TAF5, TRIM8, WBP1L
